Paper: PMC8295036
Gene lists read by software from the paper's tables and supplementary files (Rummagene). Names were converted to human gene symbols, whatever the organism studied; row order is not kept.

Column: 41379_2021_789_MOESM1_ESM.docx-0-gene
Caption: others [26, 27]. An unsupervised principal component analysis based on the expression of the **1**  Supplementary Table 1
Genes (126): ACACA, ACE, AFF4, AHI1, ANKRD28, AR, ARHGAP20, ARHGAP26, AUTS2, BACH2, BCAS3, BCL2L1, BCL3, BCL9, BCR, BICC1, BRAF, C2CD2L, CBFA2T3, CBL, CCDC88C, CCND3, CD74, CDH11, CHST11, CIITA, CMKLR1, COL1A1, COL1A2, CTNNB1, DUSP22, ELF4, ELN, EML1, ERG, ETV1, FCGR2B, FGFR1, FGFR3, FLI1, FLT3, FLT3LG, FOXP1, FRK, GPR34, H4C9, HAS2, HHEX, HLF, HOXA11, HOXA13, HOXD11, HOXD13, ID4, IKZF1, IL21R, INPP5D, IRAG2, IRF4, ITK, KAT6B, KSR1, LCK, LHFPL6, LMO2, LRRC37B, LTBP1, LYL1, MAF, MAFB, MECOM, MLF1, MLLT3, MN1, MRTFA, MSI2, MSN, MYBL1, MYC, MYO1F, NFIB, NTF3, NTRK1, OMD, PAX3, PBX1, PCM1, PLAG1, PML, POU2AF1, PPFIBP1, PRKG2, RCSD1, RHOH, RNF213, RUNX1, RUNX1T1, SEC31A, SEPTIN6, SEPTIN9, SERPINF1, SETBP1, SH3D19, SIK3, SORT1, ST6GAL1, STAT6, SYK, TACC3, TBX15, TCF12, TCL1A, TEAD1, TET1, TMPRSS2, TOP2B, TP53BP1, TPM3, TRPS1, USP6, WWTR1, YAP1, ZBTB16, ZFPM2, ZMYM2, ZNF521
